Paper: PMC8925864 (part 1 of 2)
Gene lists read by software from the paper's tables and supplementary files (Rummagene). Names were converted to human gene symbols, whatever the organism studied; row order is not kept.

Column: Table_3.XLSX-Astrocyte-Gene_Symbol
Caption: all cell types (Supplementary Figure 4, see also Supplementary Data Sheet for Figure Legends, **Supplementary Data Sheet Table S3A**)  Click here for additional data file
Genes (1042): A2ML1 ABCA6 ABCC10 ABCC9 ABCG1 ABHD13 ABITRAM ABL2 ABR ACAD8 ACADSB ACAN ACAT1 ACBD3 ACSL5 ACSL6 ACTL6B ACTR2 ACTR3 ACYP2 ADAM21 ADAMTS16 ADAMTS18 ADAMTS5 ADCY5 ADCY9 ADD2 ADGRF3 AFG3L2 AGAP1 AGAP2 AIG1 AJAP1 AKT1 ALDH9A1 ALG6 ANAPC1 ANKMY2 ANKRD11 ANKRD13B ANKRD39 ANKS6 ANP32E ANXA11 ANXA7 AP3S1 AP4E1 AP4S1 APLP2 APMAP ARHGAP20 ARHGAP31 ARK2C ARL1 ARL15 ARL6IP1 ARMCX3 ARMCX4 ARPP21 ASCC3 ASIC3 ASPH ATAD3C ATG4B ATG5 ATP11A ATP13A1 ATP2C1 ATP5F1A ATP5F1B ATP5MC3 ATP5MG ATP5PB ATP7B ATR ATXN7L3B AXIN1 B2M BAIAP2 BAIAP3 BANP BAX BCAM BCAN BCAR1 BCL9L BCLAF3 BDH2 BIRC2 BLMH BLTP3B BRCA1 BRD1 BRK1 BRSK2 BSN BTBD19 BTBD6 BTBD8 BUD31 C10orf88 C11orf58 C15orf61 C16orf89 C19orf25 C1orf226 C22orf39 C2CD4C C3orf18 C4orf33 C5orf22 C9orf72 CA3 CACFD1 CACNA1B CACNA1C CACNG5 CALHM2 CAMK1D CAMTA1 CAPG CAPN5 CARF CASK CASP4 CBS CBX1 CCDC102B CCDC106 CCDC120 CCDC136 CCDC167 CCDC175 CCDC25 CCDC28A CCDC32 CCDC61 CCDC69 CCDC78 CCDC86 CCDC88B CCDC90B CCKBR CCM2L CCNB1 CCND2 CCNJL CCNL1 CCNL2 CCSER2 CD47 CD84 CD8A CDAN1 CDC123 CDC27 CDC42 CDC42EP4 CDH20 CDH3 CDIPT CDK18 CDK5RAP2 CDK8 CELSR3 CEP78 CETN3 CFAP410 CFAP46 CFAP65 CFAP91 CFAP92 CFLAR CGNL1 CHAC1 CHCHD7 CHD8 CHDH CHMP2B CHMP5 CHPT1 CHRD CHRNA4 CHST10 CHSY1 CIAO3 CIBAR1 CIC CISD2 CKAP5 CLN3 CLNS1A CLPTM1L CLPX CLTC CNGA4 CNOT6L CNP CNTN1 CNTN4 COA3 COL27A1 COL4A5 COMT COPB2 COPS8 COX5A COX7A2L COXFA4 CPNE9 CPSF1 CRACR2A CRADD CRCP CROCC CRYBB3 CSNK1G2 CSTPP1 CTIF CTNNB1 CTU1 CUL2 CUL4B CXCL14 CYBC1 CYP4V2 CYP51A1 CYTH2 DACH2 DAD1 DAG1 DBN1 DCHS2 DCT DCTN6 DCUN1D4 DDAH1 DDI2 DDRGK1 DDX54 DDX55 DEF8 DENND1B DHRS13 DHX33 DHX57 DHX9 DISP1 DISP3 DLGAP3 DMTF1 DMXL1 DNAAF8 DNAH9 DNAJA2 DNALI1 DNM1 DPF2 DPP9 DSCAML1 DSCC1 DUSP26 DUSP5 DYNC1I1 DYRK4 DZIP1L EBF3 EBLN2 ECH1 ECPAS EDN1 EEA1 EFCAB5 EFR3A EFS EFTUD2 EHMT1 EIF2B2 EIF3I EIF3M EIF4E2 ELAPOR2 ELL3 ELOC EML3 ENPP2 ENTPD4 ENY2 EPHA5 EPN1 EPOR ERCC4 ERG28 ERGIC1 ERH ESRRA ESYT1 EVI5L EXOC5 EXT2 F5 FAAH FAM131A FAM163B FAM168A FAM174B FAM174C FAM184A FAM3C FAM86B1 FANCM FAR2 FAT2 FBRSL1 FBXL17 FBXO11 FBXO25 FBXO3 FBXO45 FBXO6 FCHSD2 FCSK FES FGFR1 FGFRL1 FGR FIBP FIG4 FKBP3 FKTN FLG2 FLYWCH2 FOXK1 FPR1 FREM2 FRMD4B FRMD8 FYB1 FYRD1 FZD1 GABARAPL2 GALNT16 GARIN6 GBE1 GDPD2 GDPD3 GEMIN7 GFRA1 GGA2 GHITM GINS3 GIT1 GJB1 GLCCI1 GLRX5 GLT8D1 GLUD2 GNAT2 GNB3 GOLT1B GORASP2 GPALPP1 GPATCH8 GPCPD1 GPR107 GPR108 GPR161 GPR171 GPR22 GPR68 GPRC5B GPSM1 GPT2 GRAMD1C GRIP2 GRPEL1 GRTP1 GTF2B GTF2E2 GTPBP4 GUCY1B1 GUK1 H1-3 H4C8 HACD4 HAP1 HARS2 HAS3 HECTD3 HGH1 HIGD1A HIVEP3 HMGA1 HMGN1 HMGXB4 HNMT HNRNPA0 HNRNPDL HNRNPUL1 HRH2 HRH3 HS3ST2 HSBP1 HSPA13 IDH3G IFIT5 IFT140 IGF1R IGFBPL1 IGFL4 IGSF9B IKBIP IL1RAP ILDR2 IMPA2 INF2 ING3 INPP4A INPP5B INPP5D IPO11 IPO13 IPO5 IREB2 ISLR ITGAE ITGB5 ITGB7 ITIH3 IVNS1ABP JOSD2 JRK KANSL2 KBTBD12 KCNAB3 KCNB1 KCNB2 KCNC3 KCNH8 KCNIP1 KCNIP4 KCNJ4 KCTD1 KDM1B KIAA0232 KIAA0513 KIAA1549 KIAA1671 KIAA1755 KIDINS220 KIF22 KIF5A KIF7 KIF9 KLHL28 KLHL7 KLLN KPNA2 KRABD4 KRAS LAMA5 LAMP5 LARP1B LARP7 LATS1 LBH LCMT1 LCORL LDAF1 LDHB LEPROTL1 LIN7B LIPA LLGL2 LMAN2 LMBR1 LMBRD2 LMLN LMO4 LOC105369669 LPGAT1 LRP4 LRRC17 LRRC73 LRRTM1 LRTM2 LSAMP LTBP2 LYRM1 LYSMD2 MAFF MAMDC2 MANEA MAP1S MAP2K7 MAP3K10 MAP4K2 MAPKBP1 MARCKS MATN3 MAZ MC1R MCHR2 MCTS1 MED12L MED26 MED6 MEIS1 METTL24 METTL2B MEX3B MEX3C MGARP MGAT1 MGAT3 MGAT4B MGAT5B MICALL1 MIIP MITD1 MLANA MLLT6 MLXIPL MMP17 MMUT MNMIP1 MOB1A MORF4L1 MPRIP MPZL2 MRAS MRNIP MRPL39 MRPL4 MRPL44 MRPS14 MRPS21 MRPS22 MRPS31 MRRF MS4A14 MS4A4A MTERF3 MTHFD1L MTMR12 MTRES1 MTSS2 MX1 MXD4 MYEF2 MYH7B MYO5B MZT2B NAA25 NALF1 NARS1 NBPF26 NCDN NCKAP5L NDUFA9 NDUFS1 NDUFS2 NDUFS5 NECAP1 NELFB NEUROD1 NFE2L1 NIPSNAP2 NME4 NME5 NOL6 NOM1 NOP10 NOPCHAP1 NPEPPS NPTX2 NPTXR NR4A3 NRP1 NRSN1 NRXN1 NSFL1C NSUN4 NT5C1A NUDT17 NUDT3 NUDT7 NUP188 NYAP1 OBSCN OPA1 OSBP2 OSBPL2 OTUD7B OTULINL OVOL3 P2RY14 P3H3 PABPN1 PACS2 PAFAH1B3 PANK2 PAPSS2 PATL1 PATZ1 PAXIP1 PBX1 PBXIP1 PCBP1 PCCB PCDH11X PCDHA8 PCDHB15 PCNT PCYT1B PDCD4 PDCD5 PDE8A PDP1 PDZD7 PEX19 PFKL PGBD5 PGGT1B PHF14 PHF20L1 PHF24 PHKB PHYH PIAS3 PIGC PIGK PIGN PIK3R4 PIN4 PIP5K1C PITPNM1 PJA2 PKD1L3 PKP1 PLAA PLAAT3 PLD4 PLEC PLEKHB2 PLK1 PLOD3 PLPPR3 PLTP PLXNA1 PNKP PNPLA8 POC1B PODXL2 POFUT1 POLG POLR3D POLR3E POLR3G POU6F1 PP2D1 PPARGC1A PPARGC1B PPM1B PPM1F PPP1R9B PPP3CB PPWD1 PRDM2 PRKAA1 PRKAR1A PRRC2B PRRT2 PSIP1 PSMA1 PSMA3 PSMB4 PSMD14 PSMD2 PSMG3 PSTK PTOV1 PTP4A1 PTPN11 PTPRF PURG PUS7L PWWP2B QSOX1 RAB11FIP3 RAB6A RABEPK RABGEF1 RABL3 RAC1 RACK1 RAD23B RAD54L RAP1GAP RAP1GDS1 RAPH1 RASD1 RASIP1 RAVER1 RBM14 RBM28 RBMX2 RBSN RCE1 REEP5 REEP6 RENBP REPS2 RFC4 RFC5 RGN RHOBTB2 RHOG RILPL2 RIMBP2 RIMKLB RIMOC1 RINT1 RIOK1 RIPOR1 RNASE4 RNF111 RNF146 RNF149 RNF19B RNF24 RNFT1 RNFT2 RNMT RNPS1 RPAP2 RPL15 RPL23A RPL28 RPRD1A RPS19 RPS20 RPS27A RRAGB RRM2B RRP7A RSBN1L RSU1 RTL5 RTN2 RTN3 RTTN RUNDC3B RUNX1 RWDD3 RXRA SACS SAMD14 SAMD4B SAMTOR SARNP SART1 SAXO6 SBF1 SCARA3 SCARB2 SCHIP1 SCOC SCRN2 SCUBE3 SDHD SDR42E2 SEC22A SEC62 SECISBP2 SELENOK SELL SEMA3E SEMA6B SENP2 SERBP1 SERINC1 SERPINE2 SEZ6 SGCB SGSM1 SH3BGRL SH3BGRL2 SH3RF3 SHANK1 SHC3 SHISA7 SHISAL1 SHROOM3 SIN3B SIRT7 SKP2 SLC10A6 SLC12A6 SLC25A17 SLC25A36 SLC25A37 SLC26A11 SLC2A1 SLC30A9 SLC31A1 SLC33A2 SLC35A1 SLC35B4 SLC35F1 SLC35F2 SLC37A3 SLC38A10 SLC43A1 SLC4A11 SLC6A17 SLC6A9 SLC7A10 SLC7A4 SLC7A5 SLC8A2 SLC9A6 SLCO1C1 SLITRK3 SLX4IP SMAD5 SMC4 SMIM12 SMIM14 SMIM30 SMU1 SMURF1 SNCG SNPH SNRK SNX10 SNX18 SNX32 SORBS3 SORL1 SOX10 SOX13 SP100 SPAG9 SPATA1 SPECC1 SPEN SPIN1 SPINDOC SPTBN1 SPTBN2 SRCAP SRGAP2C SRP68 SRPK1 SRSF1 SRSF2 SRSF8 SSC5D SSR3 STAT1 STEAP2 STK11 STK17A STK38L STMP1 STON1 STRAP SUCLA2 SUPT16H SUPV3L1 SYAP1 SYNM SYT7 SZRD1 TAB3 TAF1C TARS2 TATDN1 TBC1D12 TBC1D16 TBC1D30 TBC1D4 TBL1XR1 TCFL5 TEF TENM1 TEX2 TFCP2 TGFBR1 THAP3 THNSL1 TIA1 TIGD7 TIMP3 TIPRL TLK1 TLR10 TLR6 TM2D3 TMC2 TMEM109 TMEM126B TMEM150B TMEM178A TMEM200C TMEM272 TMEM43 TMEM70 TMEM72 TMEM79 TMEM87B TMEM97 TMPO TMUB2 TMX3 TNFAIP2 TNK2 TNKS TOP3B TOP6BL TPM3 TPMT TPP2 TRA2A TRA2B TRAF2 TRAF3 TRAK1 TRAP1 TRMT1 TRPM3 TRPM6 TSHZ2 TSR2 TSSC4 TTC14 TTC19 TTI1 TUBGCP6 TWF2 TXN TYSND1 TYW1 TZMP1 UBAC2 UBE2J1 UBE2QL1 UBQLN2 UBR3 UCHL3 UFL1 UFM1 UHMK1 UMAD1 UNC13B UNC5A UNK UQCC2 UQCR11 UQCRFS1 USP13 USP15 USP16 USP21 USP9X UTP6 VAMP4 VAPA VASH1 VAX1 VBP1 VIM VIPAS39 VIPR1 VMA12 VPS11 VPS13B VPS28 VPS35L VPS8 VSIR WASHC4 WDR75 WDR83 WRN WSB1 WWP2 XPO5 XYLT1 YAF2 YEATS4 YJEFN3 YJU2 YPEL1 YWHAB ZBED3 ZBTB16 ZBTB17 ZDHHC1 ZDHHC17 ZFAT ZFHX3 ZFP14 ZFYVE1 ZGLP1 ZHX1 ZIC2 ZKSCAN1 ZKSCAN3 ZNF180 ZNF217 ZNF250 ZNF280D ZNF304 ZNF316 ZNF319 ZNF358 ZNF362 ZNF385A ZNF41 ZNF416 ZNF446 ZNF469 ZNF500 ZNF519 ZNF526 ZNF541 ZNF544 ZNF546 ZNF557 ZNF559 ZNF566 ZNF587 ZNF639 ZNF7 ZNF708 ZNF738 ZNF836 ZSCAN2 ZWILCH ZYX

Column: Table_3.XLSX-Endothelial-Gene_Symbol
Caption: all cell types (Supplementary Figure 4, see also Supplementary Data Sheet for Figure Legends, **Supplementary Data Sheet Table S3A**)  Click here for additional data file
Genes (1199): A4GALT ABCA3 ABCB8 ABCB9 ABCC9 ABCD4 ABHD10 ABHD13 ABHD17B ABITRAM ABRACL ABTB1 ACAD10 ACADL ACAN ACAT1 ACBD3 ACSS1 ACTN1 ACTR10 ACTR1B ACTR2 ACTR3 ADAM11 ADAMTS18 ADCY5 ADCY9 ADD1 ADD2 ADGRB1 ADGRL1 ADO ADPRH AGAP3 AGPS AIFM3 AIG1 AIMP1 AKT1 AKT2 ALAS1 ALDH9A1 ALG6 ALKBH8 AMD1 AMMECR1 AMPD3 ANKRD11 ANKRD13B ANKRD29 ANKRD39 ANKS6 ANXA11 ANXA5 ANXA7 AP3S1 AP4E1 AP5Z1 APC2 API5 APMAP ARHGAP20 ARHGAP31 ARHGEF1 ARHGEF33 ARL15 ARL6IP5 ARNT ARPC5 ARTN ARVCF ASCC3 ASGR1 ASIC3 ASPH ATAD2B ATF1 ATG4B ATG5 ATG9A ATP13A1 ATP13A5 ATP1A4 ATP2A2 ATP2C1 ATP5F1A ATP5F1B ATP5MC3 ATP5PO ATP6AP2 ATP6V0D1 ATP6V1A ATP7B ATP9B ATPAF1 ATXN7L3B AVPR1A AXIN1 B2M B3GALNT1 B3GALT1 BABAM2 BAIAP2 BAX BCAM BCL9L BCR BDH2 BIN1 BIRC2 BKGD BMS1 BNIP3 BOP1 BPHL BRAT1 BRCA1 BRI3BP BRK1 BRSK2 BSN BTBD6 BTF3 BUD31 C10orf88 C11orf58 C11orf96 C17orf67 C19orf25 C1GALT1C1 C1QL2 C1orf159 C22orf39 C2CD4C C3orf18 C3orf70 C5 C5orf22 C5orf24 C9orf72 CACNA1B CACNA1G CACNG7 CADM1 CALHM2 CAMK1D CAMKMT CAPN3 CARF CARMIL3 CASKIN1 CBS CBX1 CC2D1B CC2D2B CCDC120 CCDC136 CCDC148 CCDC149 CCDC160 CCDC28B CCDC32 CCDC78 CCDC86 CCDC88B CCDC90B CCKBR CCNF CCNH CCNJL CCNL2 CCT4 CD14 CD163L1 CD47 CD83 CDAN1 CDC123 CDC14B CDC23 CDC6 CDH3 CDIPT CDK18 CDK5RAP3 CELSR3 CENPV CEP250 CEP95 CEP97 CERCAM CERS1 CERS6 CETN3 CFAP46 CFAP65 CFAP91 CGNL1 CHCHD7 CHD5 CHDH CHMP1A CHMP2B CHPF2 CHPT1 CHRD CHTF18 CIAO3 CIBAR1 CIC CISD2 CKAP5 CLCC1 CLCN7 CLDND1 CLIC2 CLN3 CLNS1A CLPX CNOT2 CNOT6L CNP CNR1 CNTN1 CNTN2 CNTN4 COL16A1 COL27A1 COL28A1 COMMD8 COPB2 COPS7B COQ10B CORO6 COX5A COX7A2 COX7A2L COX8A COXFA4 CPEB3 CPNE6 CPSF1 CRACR2A CREB3L2 CRIP2 CROCC CSE1L CSNK1D CSNK1G2 CSTPP1 CTDSP1 CTIF CTNNB1 CTNND2 CTNS CYB561 CYBC1 CYP51A1 CYRIA CYTH2 CYTH3 DAB2IP DACH1 DACH2 DAD1 DBNL DCAF6 DCDC2B DCHS1 DCHS2 DCPS DCT DCTN6 DCUN1D4 DDOST DDX55 DEAF1 DEF8 DELE1 DGCR6L DHDDS DHX33 DHX35 DHX9 DIP2B DISP3 DNAH12 DNAJB14 DNALI1 DNHD1 DNM1 DNMT3A DPP7 DPY19L1 DSCC1 DUOX1 DUSP10 EBLN2 EBNA1BP2 ECH1 ECPAS EDC4 EDNRB EEF1A2 EEF2 EFCAB5 EFS EGFL7 EIF3C EIF3H EIF3I EIF3M EIF4E2 ELAPOR2 ELAVL2 ELAVL4 ELL3 ELOC EML3 ENPEP ENPP2 EPHX2 EPN1 EPN2 EPOR EPX ERAP1 ERCC5 ERGIC1 ESRRA ESRRG ETHE1 ETV3 EVI5L EXD3 EXOC3 EXOC4 EXTL1 F8A1 FADS3 FAM133A FAM167A FAM171B FAM184A FAM199X FAM241A FAM76B FAM86B1 FASN FBRSL1 FBXL17 FBXL18 FBXL4 FBXL7 FBXO45 FBXW7 FCGR3A FCSK FES FGD3 FGF2 FGFR1 FGFRL1 FHIP2B FKBP3 FKTN FLNB FLYWCH2 FOXK1 FOXK2 FPGS FRMD8 FUNDC1 FZR1 GABARAP GABRA3 GALNT16 GALNT9 GCHFR GCLM GDA GET1 GGA2 GGPS1 GHITM GINS3 GJC1 GLA GLRX3 GLRX5 GLUD2 GMPS GNB3 GOLT1B GORASP2 GPAA1 GPN1 GPR108 GPR161 GPR171 GPR173 GPR21 GPR68 GPSM1 GRAMD1C GRIP2 GRM4 GRPEL1 GSTK1 GTF2E2 GTPBP3 GTPBP4 GUCY1B1 GUK1 H1-10 H1-3 H2BC21 HADH HARS2 HCN2 HEATR6 HGH1 HIGD1A HIGD1B HK3 HMGA1 HMGCR HNMT HNRNPA0 HNRNPUL1 HRH2 HRH3 HS1BP3 HS6ST1 HSBP1 HSBP1L1 HSD17B12 HSP90B1 HSPA13 HTR1A HTR1F HYCC1 IARS2 IDH3G IFIT1 IFT140 IFT25 IGBP1 IGF1R IGFL4 IGSF8 IKZF3 ILDR2 IMPDH1 IMPDH2 INTS1 INTS7 IPCEF1 IPO11 IPO13 IPO5 IREB2 ISLR ISYNA1 ITGAE ITGB7 ITIH3 ITPK1 JAG2 JHY JKAMP JOSD2 JRK KATNAL1 KBTBD6 KCNAB3 KCNB1 KCNB2 KCNIP3 KCNJ4 KCNT1 KCTD1 KCTD12 KDM1B KDM4B KDM5C KIAA0232 KIAA0513 KIAA0586 KIAA1755 KIF1A KIF5A KLF7 KLHL18 KLHL28 KLHL7 KMT5C KPNA1 KRAS KRCC1 L3MBTL4 LAMA4 LAMA5 LAMB2 LAMP5 LAMTOR3 LARP4B LARP7 LASP1NB LBR LDAH LEF1 LEMD2 LEPROTL1 LGR4 LGR5 LHFPL1 LIAS LIMD2 LIN7B LINGO2 LINS1 LIPA LLGL2 LMAN2 LMBRD1 LMBRD2 LMLN LMO4 LMTK1 LOC105369669 LPAR6 LPGAT1 LPIN3 LRIG1 LRP1 LRP4 LRRC17 LRRC73 LRRN3 LRRTM1 LRTM1 LRTM2 LSM4 LTBP2 LXN LYRM1 MAEA MAGI3 MAN1C1 MAN2B1 MAP1LC3B MAP1S MAP2K7 MAP3K10 MAP3K12 MAP4K2 MAP4K3 MAPK1IP1L MAPK8IP3 MAZ MBLAC1 MC1R MCHR2 MCTS1 MDFIC MED22 MED26 MED6 METRN METTL24 METTL2B MEX3B MEX3C MEX3D MGARP MGAT1 MGAT3 MGAT4B MGAT5B MICALL2 MICU3 MID1 MINK1 MITD1 MKKS MLANA MLC1 MLLT6 MLX MLXIPL MMD MMP17 MMP21 MOB3C MOK MORF4L1 MORF4L2 MPEG1 MPRIP MRPL39 MRPL4 MRPS23 MRRF MSH3 MSN MTA1 MTOR MTSS2 MXD4 MXRA8 MYEF2 MYH9 MYNN MYO15B MYO5B MZT2A MZT2B NAA60 NAE1 NAGK NAPG NARS1 NCBP2 NCDN NCKAP5L NCS1 NDST1 NDST3 NDUFA11 NDUFA13 NDUFA5 NDUFA9 NDUFS3 NDUFS5 NECAP1 NEDD1 NEK8 NELFB NEUROD1 NFASC NFIX NFKB2 NFYC NIBAN2 NIPSNAP2 NME4 NME5 NME9 NMT2 NNT NOL6 NOM1 NOPCHAP1 NOS2 NOTCH2 NPDC1 NPEPPS NPLOC4 NPRL3 NR1D1 NR1H2 NR2C2AP NR4A3 NRP1 NRXN1 NRXN2 NSFL1C NSUN4 NT5C1A NT5DC3 NUBP2 NUDT17 NUTM2B NYAP1 OBSCN OGDHL OGFR OLR1 OPA1 OPHN1 OSBPL2 OSBPL8 OTULINL OVOL3 OXER1 OXSR1 P3H3 PABPC1L PACS2 PAFAH1B2 PAPSS2 PATL1 PAXIP1 PBDC1 PBXIP1 PCCB PCDH11X PCDH20 PCDHA8 PCDHB15 PCDHGA6 PCNT PCSK7 PCYT1B PDCD5 PDE4B PDE8A PDP1 PDXK PDZD4 PDZD7 PEX13 PFDN2 PFKL PGBD5 PGK1 PHF14 PHF19 PHF20 PHF5A PHPT1 PHYH PIAS3 PIGA PIGC PIGQ PILRA PIN4 PIP5K1C PITPNM1 PKD1 PKD1L3 PKP1 PLA2G5 PLA2G6 PLAA PLCB4 PLCG1 PLCH1 PLD4 PLEC PLEK PLEKHB2 PLEKHH3 PLEKHM3 PLEKHO1 PLK1 PLK5 PLPPR3 PLS1 PLTP PLXNA1 PLXNC1 PNKP POC1B PODXL2 POFUT1 POLD3 POLR2B POLR2K POLR3E POP1 POR POU6F1 PPFIBP1 PPM1F PPP1R9B PPP2CB PPP2R5A PPP3CB PPP6R2 PPT1 PPTC7 PPWD1 PRDM16 PRDX3 PRKAA1 PRKACB PRKAR1A PRKAR1B PRNP PROSER1 PRRC2B PRRT2 PSD PSMA1 PSMA3 PSMB4 PTGDR2 PTGES2 PTOV1 PTP4A1 PTPRO PTPRR PUS7L PYROXD2 RAB14 RAB18 RAB27B RAB2A RAB3C RAB6A RAB9B RABEPK RABGEF1 RAC1 RAD23B RAD50 RAD54L RADIL RAI1 RAP1GAP RAP2A RARRES1 RASAL3 RASIP1 RBBP5 RBM28 RBM38 RBMS1 RBPJ RBX1 RENBP RFC4 RFC5 RFESD RFLNB RFNG RFPL2 RFTN2 RHBDD1 RHEBL1 RHOBTB2 RHOG RHOT1 RHOT2 RILPL2 RIMBP2 RIMOC1 RINT1 RNASE4 RNF121 RNF123 RNF24 RNFT2 RNMT RNPS1 RPA1 RPAP2 RPL15 RPL23A RPRD1A RPRD1B RPS11 RPS12 RPS19 RPS27A RPS27L RPS6KA6 RRAGB RRP12 RRP15 RRS1 RSBN1L RSL1D1 RSU1 RTL6 RTN1 RTN2 RUBCN RUNDC3B RXRA SACM1L SAMTOR SAXO2 SBF1 SBK1 SCARA3 SCARB2 SCIN SCOC SCRT1 SCUBE3 SDF2 SDHD SDR42E2 SEC22A SEC62 SELENOO SELL SEMA3E SEMA4B SEMA6B SERP1 SEZ6 SFI1 SH2B1 SH2D5 SH2D7 SH3BGRL SH3D19 SH3PXD2B SHANK1 SHANK3 SIKE1 SIMC1 SIN3B SIRT7 SKP2 SLC12A6 SLC15A3 SLC20A1 SLC22A24 SLC22A4 SLC25A14 SLC25A17 SLC25A25 SLC25A3 SLC2A1 SLC31A1 SLC33A2 SLC35A3 SLC35B4 SLC35F2 SLC37A3 SLC38A10 SLC39A9 SLC43A1 SLC46A3 SLC4A11 SLC6A16 SLC6A9 SLC7A10 SLC7A5 SLC9A6 SLIRP SLX4IP SLX9 SMAD5 SMIM12 SMIM14 SMIM30 SMURF1 SNCG SNED1 SNN SNPH SNRNP48 SNX10 SNX18 SNX30 SORBS3 SORCS2 SOX12 SPEN SPG21 SPOCK2 SPRN SPTB SPTBN1 SPTBN2 SPTBN5 SRBD1 SRGAP2C SRP72 SRPK2 SRRM1 SRRM2 SRSF2 SRSF6 SRSF8 ST3GAL2 STAT1 STEAP2 STK11 STK11IP STK17A STK38L STMP1 STON1 STOX1 STRAP SUCLA2 SUGP2 SUPT7L SUSD4 SYAP1 SYBU SYF2 SYPL1 SYT15 SZRD1 TAB3 TAF1C TAFA1 TAMM41 TAOK2 TARBP2 TAX1BP1 TBC1D12 TBC1D16 TBL1XR1 TCF7 TDP2 TEPSIN TESK1 TGFBR1 TGM1 THAP3 THNSL1 TIGD7 TIMM13 TIMM8A TIMP1 TIMP3 TIPRL TLK1 TLR10 TLR2 TLR6 TM2D1 TM2D2 TM4SF1 TMC7 TMEM106B TMEM126B TMEM128 TMEM14A TMEM150B TMEM184B TMEM221 TMEM229B TMEM232 TMEM248 TMEM33 TMEM35A TMEM43 TMEM59 TMEM65 TMEM9B TMPO TMPRSS9 TMTC3 TMUB2 TNFRSF25 TNK2 TNKS TNPO2 TNRC18 TOGARAM2 TOX3 TOX4 TPM3 TPMT TPP2 TPPP TRA2A TRAK1 TRAP1 TRAPPC3 TRAPPC8 TREM2 TRIR TRMT1 TRMT61A TRPM2 TSPOAP1 TSPYL4 TSR2 TTC13 TTC14 TTC19 TTC39B TTC9C TTF1 TTPA TUBB4B TUBGCP6 TUSC2 TWF2 TXN TYSND1 TYW1 TYW2 TZMP1 UBA1 UBE2D3 UBE2E1 UBE2H UBE2J1 UBE2W UCHL3 UCKL1 UFC1 UFM1 UHMK1 UMAD1 UNC5A UNK UNKL UPF1 UQCC4 URGCP UROS USP19 USP21 USP28 USP30 USP36 USP38 UTP6 VAMP3 VAMP4 VAPA VAX1 VBP1 VCPIP1 VIPAS39 VIPR1 VKORC1L1 VPS11 VPS13B VPS25 VPS28 VPS41 VPS45 VPS8 VRK1 VSIR VXN WASHC4 WDR24 WDR6 WDR62 WDR70 WDR75 WDR82 WDR83 WDR90 WIPF1 WRN WWC1 XAB2 XPNPEP3 XPO5 XPOT XRCC2 YAF2 YDJC YIPF4 YJU2 YJU2B YOD1 YPEL1 YWHAB YWHAH YY1 ZBTB16 ZBTB17 ZC2HC1A ZCRB1 ZFAND4 ZFAT ZFHX3 ZFP14 ZFYVE28 ZHX1 ZKSCAN3 ZMAT5 ZMPSTE24 ZNF180 ZNF266 ZNF280D ZNF287 ZNF304 ZNF358 ZNF385A ZNF385B ZNF446 ZNF460 ZNF469 ZNF500 ZNF548 ZNF549 ZNF557 ZNF559 ZNF566 ZNF609 ZNF628 ZNF677 ZNF684 ZNF7 ZNF709 ZNF799 ZNF836 ZNF844 ZPR1 ZSCAN5A

Column: Table_3.XLSX-Microglia-Gene_Symbol
Caption: all cell types (Supplementary Figure 4, see also Supplementary Data Sheet for Figure Legends, **Supplementary Data Sheet Table S3A**)  Click here for additional data file
Genes (642): ABAT ABCA6 ABCA9 ACAP1 ACAP2 ACBD4 ACBD6 ACOT1 ACTR10 ADA2 ADAMTS3 ADGRL2 ADGRV1 ADPGK ADRB1 AGAP9 AIFM2 AKAP11 AKAP5 AKAP6 ALDH3A2 ALG11 ALG13 ALK ALPK3 AMD1 ANKRD10 ANKRD37 ANTXR2 AP2A2 AP2S1 APBA2 APLN ARAP2 ARHGAP20 ARHGAP33 ARL2 ARNT ARPC5 ASF1A ATF7 ATG4D ATP11C ATP2B2 ATP5F1C ATP5PF ATP8B1 ATR BEND7 BHLHE40 BTF3 BTNL9 BUB3 C1QTNF7 C1orf159 C2CD3 C2orf72 C3AR1 C9orf72 CA11 CADM1 CALN1 CAMKMT CARMIL2 CBFA2T2 CBX3 CCDC149 CCDC40 CCDC86 CCNB1IP1 CCT2 CD14 CD151 CDC37L1 CDH2 CDK13 CDKAL1 CDKN2D CDR2 CDV3 CEACAM19 CEBPZOS CEP70 CFAP61 CFI CHCHD6 CHKA CHN2 CIB2 CINP CKAP2 CLASP1 CLBA1 CLDN11 CLIC2 CLIC5 CNIH3 CNOT2 COBLL1 COG6 COL22A1 COL25A1 COP1 COPB2 COQ10A COX8A CPSF7 CSDE1 CSF3R CTDSPL2 CTNS CTRL CUBN CUL3 CYB5R5 CYC1 CYGB CYP26B1 DBI DBT DCAF4L1 DCAF6 DDA1 DDX5 DDX52 DDX55 DEMA1 DEPTOR DGCR6L DHX35 DHX9 DKK1 DMXL1 DNA2 DNAAF11 DNAI4 DNAJC12 DNAJC13 DNAJC15 DNAJC27 DNAJC9 DOLK DPP7 DPY19L1 DRC2 DTWD1 DTYMK DUS1L DUSP22 DYNLT2B EBP EFCAB5 EIF2B3 EIF2B5 EIF3F ELF1 ELK4 ELMOD2 EMC7 ENKD1 ENPP6 EOGT EPS8L2 ERCC6L2 EXOC1 EXOC2 EXOC4 EXTL2 EXTL3 EYA3 FAF2 FAM149A FAM20C FAM241A FANCD2 FANCM FASTKD5 FBLIM1 FBXW4 FBXW7 FEM1A FGD3 FGF11 FGF14 FKBP1B FLI1 FNIP1 FPGS FRMPD4 FRYL GABARAPL2 GABBR2 GABPB1 GABRR2 GADD45GIP1 GALNT16 GALNT2 GAPVD1 GAS2 GDAP1L1 GLRX3 GLRX5 GLYCTK GNB4 GNE GON4L GPATCH2 GPR108 GPR52 GPR65 GPR75 GPR88 GRB2 GRM4 GSPT1 GSTK1 GTPBP3 GUCA1B GUCY1B1 HACE1 HDAC11 HDHD3 HECA HERPUD1 HIGD1A HIVEP1 HK2 HNRNPA2B1 HNRNPA3 HNRNPDL HNRNPK HPS5 HRH2 HSP90B1 HSPA13 HVCN1 ICAM5 IFRD2 IFT38 IFT81 IGF1 IGF2BP3 IKZF5 IL7 ILKAP IMPDH1 IPCEF1 IRAK4 ITGB1 ITPA ITPRID1 KANK1 KANK3 KAT2B KAT6A KBTBD3 KCTD7 KDM3A KDM5B KHDRBS2 KIAA0586 KIRREL1 KLHDC9 KLHL4 KPNA1 KRTCAP2 LAMA2 LAMTOR1 LARP4B LASP1NB LIPE LNPEP LOC400499 LRP12 LRRC37A3 LRRC70 LSM10 MACROD1 MALT1 MAP3K9 MAP4K3 MARK3 MASP1 MATK MBOAT2 MDFIC MED12L MICU2 MID1 MIER3 MIOS MKLN1 MLC1 MMGT1 MMP24 MNS1 MRPL10 MRPL53 MRPS23 MRPS33 MRRF MTRF1L MYL9 MYLIP MYNN MYO6 NABP1 NAE1 NAGPA NAP1L3 NAT9 NCOA2 NEDD1 NEK1 NFRKB NIBAN2 NMD3 NOTCH2 NQO1 NR1H2 NRG4 NRP1 NRP2 NSUN3 NSUN6 NTAQ1 NUCB2 NUP107 NUP160 NUP98 NUSAP1 ODC1 OGDH OPTN OR2T8 OSBPL8 OTULIN PAF1 PAFAH1B1 PAK6 PAN3 PAPOLG PATJ PATZ1 PCDH20 PCDHA5 PCNA PCNX4 PCSK5 PCSK6 PCYT1A PDP2 PEX26 PFDN5 PHF19 PHF5A PHF6 PI4K2A PIH1D2 PIK3CB PILRA PIM2 PIPOX PITHD1 PKD2L2 PLA2G5 PLCXD3 PLEKHG1 PLOD2 PLS1 PLXNC1 PNO1 POGLUT3 POLB POLD3 POLG2 POLR2E POLR2G POLR3K POMGNT1 POP5 POU2F2 POU6F1 PPA2 PPIG PPIL3 PPIL4 PPP2CA PPP2R1B PRDM10 PRDX1 PRPSAP2 PRR18 PRTFDC1 PSMA1 PSMB4 PSMB6 PSMD11 PSMD4 PSTPIP1 PTBP2 PTPDC1 PTPRR PWP1 PXMP4 QPRT QRFPR RAB1A RAB9B RADIL RANBP2 RASAL3 RB1 RBM15 RBM26 RBM48 RCN1 RCOR3 REEP2 REV1 RFLNB RFTN2 RFX5 RFXAP RGS6 RHBDD1 RHBDL3 RIC3 RIOK1 RMI1 RNF185 RNF217 RNF32 RNPC3 RPE RPL15 RPL24 RPL37A RPLP0 RPN1 RPS15A RPS23 RPS27A RPS6KA3 RRAGA RTBDN SAMD9L SAMM50 SCAMP5 SCN1B SCN4B SCP2 SCYL1 SDF2 SDR42E2 SERINC5 SERPINB6 SESN2 SF3B1 SF3B4 SFPQ SGK1 SH2D5 SH3GLB1 SHE SLA SLC11A2 SLC16A1 SLC25A15 SLC25A32 SLC25A41 SLC26A4 SLC27A5 SLC2A6 SLC30A1 SLC35F6 SLC3A1 SLC49A3 SLC60A1 SLIRP SLIT3 SLK SMCHD1 SMG1 SMPDL3A SMYD2 SMYD5 SNX20 SNX6 SPATA18 SPATA24 SPG11 SPINDOC SPSB4 SRBD1 SRP72 SRPK2 SRSF3 SSB SSBP2 ST6GALNAC3 ST8SIA4 STIL STK31 STK38L SULT1C4 SUOX SUPT20H SVIL SYF2 SYT2 TAMM41 TANGO2 TAOK3 TARDBP TAS2R5 TASOR2 TBC1D1 TBC1D15 TBX2 TCEAL2 TCEAL8 TEAD3 TENM4 TENT4A TF TFAM TFCP2 TGOLN2 THAP9 TIMM44 TIMP1 TINF2 TIPARP TIRAP TJAP1 TKFC TLK2 TLNRD1 TLR10 TM2D2 TM9SF1 TMCO1 TMED3 TMEM129 TMEM130 TMEM132E TMEM138 TMEM145 TMEM168 TMEM218 TMEM229B TMEM235 TMEM25 TMEM266 TMEM63A TMEM9 TMPO TMPRSS9 TNFRSF11A TOX3 TPP2 TRABD2A TRAPPC12 TRAPPC2L TRAPPC3 TRIM3 TRIM52 TRMT5 TRMT61A TRPA1 TSNAX TSPAN15 TSTD1 TTC12 TTC21B TTC39C TTLL3 TUBG1 UBAC1 UHRF2 UNKL UQCC3 USE1 USH2A USP28 USP3 USP37 USP47 UTP4 VIPR2 VPS26A WDR19 WDR20 WDR41 WDR91 WRAP53 XPNPEP3 XPOT XRCC4 YEATS2 YES1 YJU2B YKT6 ZBBX ZBTB41 ZBTB7B ZCCHC7 ZDHHC23 ZFP30 ZFP36 ZMYM6 ZNF121 ZNF132 ZNF143 ZNF227 ZNF254 ZNF282 ZNF283 ZNF287 ZNF316 ZNF334 ZNF35 ZNF382 ZNF444 ZNF445 ZNF473 ZNF484 ZNF514 ZNF548 ZNF559 ZNF564 ZNF610 ZNF621 ZNF674 ZNF74 ZNF75A ZNF774 ZNF888 ZNF92 ZNG1A ZRANB2
